Source: Rummagene, which extracts columns of genes from supplementary tables. Genes are given as human symbols even where the study used another organism, and not in the table's order.

Genes (6): RRM2, RTL1, RXFP1, RRAGB, RPS6KL1, RSPH9
Column: BMRI2019-4250613.nxml--Genes
Caption: RTL1 and RRM2 were independent factors associated with poor overall survival in NSCLC patients (**Table 4**)  Multivariate Cox regression analysis of lightcyan module genes and overall survival∗RRAGBRSPH9RPS6KL1RTL1RXFP1RRM2

Paper: PMC6925693
